Paper: PMC12749686
Source: Rummagene, which extracts columns of genes from supplementary tables. Genes are given as human symbols even where the study used another organism, and not in the table's order.

Column: 41467_2025_66598_MOESM2_ESM.xlsx-ST6-Unnamed_5; 41467_2025_66598_MOESM2_ESM.xlsx-ST6-Unnamed_7
Genes (17): MYBPC3, NF1, TTN, PTEN, BRCA2, MSH2, FBN1, HBB, CFTR, MYH7, TET2, COL1A1, PKD2, F8, BRCA1, PKD1, APC

Column: 41467_2025_66598_MOESM2_ESM.xlsx-ST7-Unnamed_20; 41467_2025_66598_MOESM2_ESM.xlsx-ST7-Unnamed_22
Genes (45): RALY, SLC45A2, F5, TUBB3, HLA-DRB1, MUC5B, SCGN, HFE, WNT7B, UGT1A4, TCF7L2, TSBP1, APOE, MSMB, OR51B4, SCN10A, HBB, ABO, G6PD, CFTR, INSR, HNF1B, PBX4, MBNL3, IRF4, VILL, FUT2, HLA-DQB1, FGF7, PNPLA3, CELSR2, TCN1, ZPR1, GC, CYP2R1, ABCG8, CUBN, FGFR2, UMOD, SYF2, HAPLN4, ABCG2, ADH1B, HLA-C, FTO
